Gene lists read by software from the paper's tables and supplementary files (Rummagene). Names were converted to human gene symbols, whatever the organism studied; row order is not kept.

Genes (7): AMD1, CD74, CELF2, TPM3, TXNDC12, ZC3H13, ZMYM2
Column: Table1.docx-1-ID
Caption: Click here for additional data file

Genes (8): AMD1, CD74, CELF2, HLA-DPB1, TPM3, TXNDC12, ZC3H13, ZMYM2
Column: Table1.docx-2-ID
Caption: Click here for additional data file

Paper: PMC9877352
